Source: Rummagene, which extracts columns of genes from supplementary tables. Genes are given as human symbols even where the study used another organism, and not in the table's order.

Genes (6): DKC1 FTO GAPDH IGF2BP3 MYC RIOX2
Column: 40659_2025_Article_659.nxml-Table_1-Genes

Paper: PMC12771901
